Paper: PMC3448653
Gene lists read by software from the paper's tables and supplementary files (Rummagene). Names were converted to human gene symbols, whatever the organism studied; row order is not kept.

Column: pone.0045274.s001.xlsx-Innate-TARGET_GENE_REGION
Caption: Detailed information on the selected SNPs in 203 innate immunity genes and 264 NHL related genes: In the discovery phase.(XLSX)  Click here for additional data file
Genes (131): CD180, C1S, CCL20, TNFRSF18, FCGR2A, NOS2, CYP21A2, MAL, TOLLIP, NOD2, MIF, TSLP, CCR9, XDH, ITGB2, TICAM1, ICAM3, LY96, CCR8, SERPING1, ALOXE3, SOD2, CCL5, MBP, C6, SOCS1, ACAD11, TLR3, LY6G6D, MEFV, CNTNAP1, TLR9, PFKFB2, DEFA3, MASP1, SELE, MUC6, ADAP1, SERPINB2, STAT2, NCF4, RAC1, NCF2, SOD3, TNFSF9, DEFB127, FCER2, PTGDR2, ICAM2, HES7, TRAM1, CCR7, DEFA5, CCL18, SOD1, FOXJ2, C3, SERPINI1, TNFSF18, HGF, CXCL8, SERPINE1, CYBA, DEF6, FCGRT, C5AR1, MASP2, ALOX5, SOCS2, KLK4, JAK3, SELP, C1QBP, ALOX15, MBL2, SENP3, CD14, KLK2, CCL24, MPO, SOCS3, FCER1G, C5, CD209, CTNNB1, CCL26, TLR4, ADAM19, LMAN1, C9, STAT5B, DEFA1, SERPINB3, STAT6, CD55, CRP, NOS3, CCR6, CCR4, SCGB1A1, SERPINC1, VCAM1, DEFB1, CD93, FGF2, NFKB1, TLR2, MYD88, RAC2, IRAK2, IL11RA, IRAK4, IRAK3, SOCS4, FCER1A, KLKB1, NOS1, DLG5, C8G, NOD1, DEFB126, C1D, PTGDR, C1RL, ALOX12, MUC7, ALOX5AP, C2, SELPLG, LTBR, C7

Column: pone.0045274.s001.xlsx-Innate-GENE
Caption: Detailed information on the selected SNPs in 203 innate immunity genes and 264 NHL related genes: In the discovery phase.(XLSX)  Click here for additional data file
Genes (180): CD14, IRAK3, NIPAL4, TLR3, TLR2, C5, CCR8, SCGB1A1, MUC7, SOCS2, DEFA4, IL11RA, DHX33, ZP1, APOA2, SOD1, IRAK2, FCER2, C9, C8G, CCR9, HGF, MYD88, MPO, STAT1, DEFA5, ALOX12B, KLKB1, C1QB, TNFSF18, C2, TOLLIP, C5AR1, SOCS3, MIF, SERPINC1, SOCS4, CTNNB1, STAT6, MEFV, TRAM1, FCGR2A, SELE, ADAP1, NOS1, ATG9B, DLG5, NOD1, GLS, CXCL8, DEFA6, TSLP, TLR4, SERPINE1, CYP21A2, MASP2, FCER1A, C1QBP, LMAN1, SOCS1, ITGB2, C4BPB, NDUFS2, CCR1, CD180, C1QC, FGF2, CD55, TLR9, PTGDR, STAT5B, TLR1, TMCO6, NUDT6, LTBR, ALOX15B, C1QA, NCF4, DEFB126, C7, F5, DEFA3, CCL24, DEFB127, CCR6, STAT2, NOS3, VCAM1, SRM, IL17C, ZNF76, NCF2, XDH, ACAD11, PDCD10, FOXJ2, SOD2, TWF1, CYBA, WDHD1, MASP1, CCR3, ALOX5, ADAM19, C1S, HSPA6, CCL5, C8A, WHR1, SOD3, DEFB1, SERPING1, TLR10, SENP3, NOS2, IRAK4, CXCR2, CLCA1, ALOXE3, MBP, CNTNAP1, JAK3, C4BPA, DAB2, DEF6, RAC2, TICAM1, PTGDR2, ABHD16A, FCGRT, HES7, SELPLG, CFB, CD209, MVD, NOD2, CCL18, C8B, FCER1G, CCR7, CLCA2, RAC1, STAT4, DEFA1, TNFSF9, ICAM3, SCNN1A, CCR4, CD93, KLK4, KLK2, SERPINI1, SERPINB3, ALOX15, C1D, SELP, GGCT, C3, LY96, MUC6, SERPINB2, NFKB1, ALOX5AP, TWF2, ALOX12, CCL20, CORO1C, ICAM2, TNFRSF18, MBL2, ACAA1, CRP, LY6G6D, C1RL, MAL, TLR6, C6, NAB2, PFKFB2, CCL26

Column: pone.0045274.s001.xlsx-NHL-TARGET_GENE_REGION
Caption: Detailed information on the selected SNPs in 203 innate immunity genes and 264 NHL related genes: In the discovery phase.(XLSX)  Click here for additional data file
Genes (118): BCL2A1, IL15, CD5, FADD, BCL7C, BCL2L10, BCL2, CFLAR, BRCA2, TNFRSF25, CHUK, BCL6, IL10RB, CASP6, AICDA, IL5, PRKDC, TNFSF14, IL12A, RIPK1, IL9, NFKBIE, TP53, FAS, ERCC3, LIG1, NFRKB, BLM, CD4, TLR4, TNFSF9, VCAM1, CASP9, TRAF5, RELB, TNFSF8, TNFRSF14, NFKB1, BRCA1, XRCC1, ERCC6, BCL7A, IL1R2, IL1R1, IL6R, IL12B, CASP14, RPS19, PIM1, XRCC3, TNFSF18, IL6ST, IL12RB1, IFNAR2, MRE11, TNFRSF12A, IL6, TNFRSF9, RIPK2, JAK3, LIG3, CD79B, GPX2, CASP7, CASP2, TP53I3, CD28, NFKB2, RAD50, IL18, IL10RA, FCGR2A, TNFSF4, RAD51, IL12RB2, CD81, BCL2L2, TLR2, IL2, CD40, GPX4, BCL2L11, TRADD, TNFRSF17, BCL2L1, XRCC4, MDM2, IKBKB, TANK, FASLG, LMO2, CCND1, XRCC2, ERCC5, TRAF2, VEGFA, WRN, RAD54L, TNFRSF13C, NBN, BCL10, IL4R, SDF4, CD70, IRF4, CASP8AP2, GPX1, TNFRSF13B, NFKBIA, CASP3, TNFSF10, GPX3, MYC, RELA, CXCL8, REL, IL1RN, BAX

Column: pone.0045274.s001.xlsx-NHL-GENE
Caption: Detailed information on the selected SNPs in 203 innate immunity genes and 264 NHL related genes: In the discovery phase.(XLSX)  Click here for additional data file
Genes (236): VEGFA, BCL2L10, ZNF575, CXCR2, GPX1, ERCC2, SENP3, RMDN3, KLC1, TNFRSF13B, IL6R, LMO2, IL12A, CASP8AP2, TNFSF9, MCM4, BCL2L1, TP53, PLA2G12A, GPR162, TANK, TNFSF10, ZFYVE21, CD40, TEX12, PPP1R3E, PIM1, NFKBIL1, LTA, TRPM5, RAD50, C1orf52, RAD51, RFFL, GBF1, CCND1, N4BP2L1, ERCC5, IL4, CD28, DNAJC16, TNFRSF9, GPX4, BLM, GJA10, FADD, XRCC2, MRPL4, ERCC1, WRN, POLR2E, TNFRSF8, IL10RB, TNFRSF1B, IL1A, IKBKB, TNFRSF12A, TNFSF4, CENPM, PABPN1, POLR1G, VCAM1, TNFRSF1A, SLC35B2, PSD, GNB5, RNF175, CD81, BAX, IL1R1, NFRKB, CASP5, GPX3, TNFRSF10C, CLPTM1, IL36R, GH1, IL15, SNX29, TLR6, ACOXL, IL1B, MYC, TNIP1, TRADD, NFKB1, IL2, BCL7A, TPX2, ANKRD49, RHOA, IL1R2, IL4R, IRGQ, CLDN9, XRCC1, XRCC4, PRDM10, BRCA2, SF3B6, RELB, TRAF5, TLR10, THOC6, IRF4, TNF, MAP3K2, LTBR, P3H3, CLCN1, TNFRSF10A, MDM2, CD5, PRKDC, LIG4, PTMS, KDSR, HSP90AB1, IL9, CFLAR, ICAM1, NFKB2, NFKBIE, MRE11, RELA, CASP3, TNFRSF17, CFAP251, TLR2, CHUK, ERCC6, CELA2B, FLACC1, BCL2A1, SCN4A, IL19, DHDH, BRCA1, LAG3, ANO1, TNFRSF10B, JAK3, TNFSF13B, FCGR2A, XRCC3, CASP2, TMEM45B, ICAM4, ESPN, MDN1, LIG3, GYS1, RCOR3, RAG2, NDUFB3, RHOBTB2, TNFRSF14, C3, BIVM, ABHD13, DKK4, IFNAR2, HSPA6, TNFRSF25, REL, PPP1R13L, TRAF2, LST1, RAG1, PFN4, CASP1, BCL2L11, ERCC3, FRY, VPS37C, TNFSF14, NFKBIA, CD79B, CASP9, BCL6, RPS19, CD4, IL5, AICDA, ICAM5, IL1RN, TNFSF12, IL12RB2, RAB15, CD27, SDF4, INSL3, CHMP7, CASP6, TNFRSF13C, BCL7C, CASP10, DECR1, CWF19L1, TNFSF18, FAS, IL12B, TLR1, TLR4, NBN, CXCL8, RIPK2, IL13, CASP4, TRAF6, GPX2, RIPK1, IL12RB1, IL6ST, LIG1, TNFRSF10D, CASP7, SCNN1A, IL10RA, CASP14, RAD54L, TP53I3, ZNF830, BCL10, NOL3, IL18, IL10, TNFSF8, SIPA1, CASP8, CD70, FASLG, PLEKHG5, CLASRP, BCL2, IL6
